Gene lists read by software from the paper's tables and supplementary files (Rummagene). Names were converted to human gene symbols, whatever the organism studied; row order is not kept.

Genes (42): ACACA ACSS2 ADAMTS20 ADRA1A ALOXE3 APOB BDH1 BTN1A1 CSN1S1 CSN2 CSN3 DGAT1 EGF ELF5 FABP3 FADS2 GHR GPAT4 INSIG1 KIF1C LALBA LAMA3 LPL METTL14 MTHFR OLR1 PAEP PAPPA2 PNPLA2 PPARD PPARG PPARGC1A PRL PRLR RPL3 SCAP SCD SLC27A6 STAT5A TRIB3 UCP2 VPS13C
Column: v1.xml-Table_2-Gene_Regulator

Genes (13): ACACA ACSS2 CSN1S1 CSN2 CSN3 DGAT1 ELF5 FADS2 LAMA3 LPL METTL14 SCD VPS13C
Column: v1.xml-Table_3-Gene

Paper: PMC13517390
